Gene lists read by software from the paper's tables and supplementary files (Rummagene). Names were converted to human gene symbols, whatever the organism studied; row order is not kept.

Genes (2012): A2M A2ML1 AARS1 ABCC1 ABCC4 ABCC5 ABCD3 ABCE1 ABCF1 ABCF2 ABCF3 ABCG2 ABHD12 ABHD16A ABI1 ACAA1 ACAA2 ACACA ACAD9 ACADM ACADVL ACAT1 ACAT2 ACBD3 ACLY ACO1 ACO2 ACOT1 ACOT13 ACOT7 ACOT9 ACOX3 ACP1 ACSL3 ACSL4 ACSS2 ACTC1 ACTG1 ACTN1 ACTN4 ACTR1B ACTR2 ACTR3 ADA ADAM10 ADAM17 ADAM9 ADAMTS1 ADAMTS19 ADAR ADD3 ADGRA2 ADGRE5 ADH5 ADPGK ADPRS ADRA1A ADRM1 ADSL AEBP1 AFG3L2 AGFG1 AGK AGPS AGRN AGT AHCY AHCYL1 AHNAK AHNAK2 AHSA1 AIFM1 AIMP1 AIP AK1 AK2 AK3 AKAP12 AKR1A1 AKR1B1 AKR1B10 AKR1C1 AKR1D1 AKR7A2 ALB ALCAM ALDH18A1 ALDH1L2 ALDH2 ALDH3A2 ALDH6A1 ALDH7A1 ALDH9A1 ALDOA ALDOC ALG1 ALOX12B ALPP ALYREF AMIGO2 AMPD2 AMY1A ANGPT1 ANGPTL2 ANKLE2 ANO10 ANO6 ANP32A ANP32B ANPEP ANTXR1 ANTXR2 ANXA1 ANXA11 ANXA2 ANXA3 ANXA4 ANXA5 ANXA6 ANXA7 AP1B1 AP1G1 AP2A1 AP2A2 AP2B1 AP2M1 AP2S1 AP3B1 APCS APEH APEX1 API5 APMAP APOA1 APOA2 APOA4 APOB APOBEC3C APOC1 APOE APOL1 APOL2 APOOL APP APRT ARCN1 ARF1 ARF4 ARF6 ARG1 ARHGAP1 ARHGAP35 ARHGDIA ARL1 ARL2 ARL3 ARL6IP5 ARL8B ARPC2 ARPC3 ARPC4 ARSB ASAH1 ASCC3 ASPH ATAD3A ATG3 ATG9A ATIC ATL3 ATM ATP11C ATP13A1 ATP1A1 ATP1B1 ATP1B3 ATP2A2 ATP2B1 ATP2B4 ATP2C1 ATP5F1A ATP5F1B ATP5F1C ATP5MF ATP5PB ATP5PD ATP5PO ATP6AP2 ATP6V0A1 ATP6V0D1 ATP6V1A ATP6V1E1 ATP6V1H ATRN ATXN2 ATXN2L AZGP1 B2M B4GAT1 BAG2 BAG3 BAX BCAM BCAP31 BCAR1 BCAS3 BCAT2 BCLAF1 BIN1 BLMH BLVRA BMP1 BOP1 BPIFA1 BPNT1 BPNT2 BRIX1 BROX BSG BST1 BST2 BTN2A1 BTN3A3 BUB3 BZW1 BZW2 C1QB C1QBP C1QC C1QTNF1 C1R C1S C3 C4A C5 C9 CA6 CAB39 CACNA2D1 CACYBP CAD CALD1 CALM3 CALML5 CALR CALU CAMK2B CAND1 CANX CAP1 CAPG CAPN1 CAPN2 CAPNS1 CAPRIN1 CAPZA1 CAPZA2 CAPZB CARM1 CARS1 CASK CASP14 CAST CAT CAV1 CAVIN1 CAVIN3 CBR1 CBX3 CBX5 CCAR2 CCDC47 CCDC50 CCDC71L CCDC80 CCDC88A CCN1 CCT2 CCT3 CCT4 CCT5 CCT6A CCT7 CCT8 CD109 CD151 CD200 CD248 CD2AP CD40 CD44 CD46 CD47 CD55 CD59 CD9 CD99 CDC37 CDC42 CDC42BPA CDC42BPB CDC50A CDC5L CDC73 CDCP1 CDH11 CDH13 CDH2 CDIPT CDSN CEMIP CEMIP2 CFB CFH CFL1 CHCHD3 CHD2 CHD4 CHERP CHMP1A CHMP2A CISD1 CISD2 CKAP4 CKAP5 CLIC1 CLIC4 CLINT1 CLMP CLPP CLPTM1 CLSTN1 CLTA CLTC CLU CNDP2 CNN1 CNN2 CNN3 CNOT1 CNP CNPY2 CNPY4 CNTNAP1 COASY COG1 COG5 COL12A1 COL18A1 COL1A1 COL1A2 COL3A1 COL4A1 COL4A2 COL4A6 COL5A1 COL5A2 COL6A1 COL6A2 COL6A3 COL7A1 COLGALT1 COPA COPB1 COPB2 COPG1 COPS2 COPS3 COPS4 COPS5 COPS6 COQ6 CORO1B CORO1C COTL1 COX4I1 COX5A CP CPD CPNE1 CPNE3 CPOX CPPED1 CPT1A CPT2 CPZ CRKL CRTAP CRYAB CRYZ CS CSDE1 CSE1L CSNK2A2 CSNK2B CSPG4 CSRP1 CST1 CST3 CSTB CTBP2 CTNNA1 CTNNB1 CTNND1 CTPS1 CTSB CTSC CTSD CTTN CUL1 CUL2 CUL4B CUL5 CYB5B CYB5R1 CYB5R3 CYC1 CYCS CYFIP1 CYGB CYP2S1 CYP51A1 CYRIB DAB2 DAD1 DAG1 DARS1 DAZAP1 DBN1 DBNL DCBLD2 DCD DCN DCTD DCTN1 DCTN2 DCTN4 DCXR DDAH1 DDB1 DDOST DDR2 DDX1 DDX17 DDX18 DDX21 DDX23 DDX39A DDX39B DDX3X DDX46 DDX5 DDX50 DDX54 DDX6 DECR1 DECR2 DEK DHCR24 DHCR7 DHRS4 DHRS7 DHX15 DHX9 DIABLO DIS3 DKC1 DKK3 DLAT DLD DLG1 DLST DMAP1 DNAJA1 DNAJA2 DNAJB11 DNAJC10 DNAJC11 DNAJC13 DNAJC3 DNAJC5 DNM1L DNM2 DNMT1 DNPEP DOCK7 DPM1 DPP4 DPP7 DPYSL2 DPYSL3 DSC1 DSG1 DSG2 DSP DST DSTN DTYMK DYNC1H1 DYNC1LI1 DYNC1LI2 EBNA1BP2 ECE1 ECH1 ECHS1 ECI1 ECI2 ECM1 ECPAS EDC4 EDIL3 EEA1 EEF1B2 EEF1D EEF1G EEF2 EFHD2 EFNB1 EFTUD2 EGFR EHD1 EHD2 EHD3 EIF2A EIF2AK2 EIF2S1 EIF2S3 EIF3A EIF3B EIF3C EIF3D EIF3E EIF3G EIF3H EIF3I EIF3J EIF3L EIF3M EIF4A1 EIF4A2 EIF4A3 EIF4B EIF4G1 EIF4G2 EIF4G3 EIF4H EIF5 EIF5A EIF5B ELAVL1 ELFN2 ELMOD2 ELOB ELOVL1 EMC1 EMC2 EMD EMG1 EMILIN1 ENAH ENG ENO1 ENO2 ENPP1 EPB41L2 EPHA2 EPHB2 EPHB4 EPHX1 EPN1 EPRS1 ERAP1 ERAP2 ERBB2 ERC1 ERGIC1 ERLEC1 ERLIN2 ERMP1 ERO1A ERP29 ERP44 ESD ESYT1 ESYT2 ETF1 ETFA ETFB ETFDH EWSR1 EXOC2 EXOC3 EXOC4 EXOC5 EXOC7 EZR F2 F3 FABP5 FAF2 FAH FAM114A1 FAM120A FAM162A FAM234A FAM50A FAP FARP1 FARSA FARSB FAS FASN FASTKD4 FAT1 FBL FBLN1 FBLN2 FBN1 FBXW11 FCGRT FDFT1 FDPS FDXR FECH FERMT2 FGA FGB FGD6 FGG FH FHL2 FILIP1L FKBP10 FKBP11 FKBP14 FKBP1A FKBP3 FKBP4 FKBP7 FKBP9 FLG FLII FLNA FLNB FLNC FLOT1 FLOT2 FLT1 FN1 FNDC3B FOLR1 FOXK1 FRMD4A FRMD6 FSCN1 FSTL1 FTH1 FTL FTO FUBP1 FUBP3 FUS FXR1 FYCO1 FZD7 G3BP1 G6PD GAA GALK1 GALNT1 GALNT2 GANAB GAPDH GAPVD1 GARS1 GART GAS6 GBA1 GBE1 GBF1 GBP1 GC GCLC GCN1 GDF15 GDI1 GDI2 GET3 GFPT1 GGCT GGH GGT1 GHITM GJA1 GK3 GLB1 GLG1 GLOD4 GLRX3 GLS GLUD1 GMPS GNA11 GNA13 GNAI2 GNAI3 GNB1 GNB2 GNL3 GNS GOLGA3 GOLGA4 GOSR2 GOT1 GOT2 GPC1 GPC6 GPD2 GPI GPS1 GPX8 GRHPR GRN GRPEL1 GSDMA GSDME GSN GSPT2 GSR GSS GSTK1 GSTM3 GSTO1 GSTP1 GTF2I GTPBP4 GULP1 GUSB GYS1 H1-0 H1-2 H1-5 H2AC20 H2AZ2 H2BC14 H2BC21 H3C15 H4C1 H6PD HACD3 HADH HADHA HADHB HAL HARS1 HBA1 HBB HCFC1 HDGF HDLBP HEATR1 HEG1 HEXA HEXB HGF HIBADH HIBCH HINT1 HK1 HK2 HLA-A HLA-B HLA-C HM13 HMCN1 HMGA1 HMGA2 HMGB1 HMGB2 HMGB3 HMGCL HMGN2 HMGN4 HMOX2 HNRNPA0 HNRNPA1 HNRNPA2B1 HNRNPA3 HNRNPAB HNRNPC HNRNPD HNRNPF HNRNPH1 HNRNPH2 HNRNPH3 HNRNPK HNRNPL HNRNPLL HNRNPM HNRNPR HNRNPU HNRNPUL1 HNRNPUL2 HP HP1BP3 HPCAL1 HPRT1 HPX HRG HRNR HSD17B10 HSD17B11 HSD17B12 HSD17B2 HSD17B4 HSDL1 HSDL2 HSP90AA1 HSP90AB1 HSP90B1 HSPA1B HSPA4 HSPA5 HSPA8 HSPA9 HSPB1 HSPD1 HSPE1 HSPG2 HSPH1 HTRA3 HUWE1 HYOU1 IARS1 IARS2 ICAM1 ICAM5 IDE IDH1 IDH2 IDH3A IDH3B IFI16 IGDCC4 IGF1R IGF2BP1 IGF2BP2 IGF2BP3 IGF2R IGFBP3 IGFBP5 IGFBP7 IGSF8 IKBIP IKBKB IKBKG IL1RAP IL6ST ILF2 ILF3 ILK IMMT IMPA1 IMPDH2 IPO5 IPO7 IQGAP1 ISG15 IST1 ISYNA1 ITGA1 ITGA11 ITGA2 ITGA3 ITGA4 ITGA5 ITGA6 ITGA8 ITGAV ITGB1 ITGB3 ITGB4 ITGB5 ITIH1 ITIH2 ITIH4 ITM2C ITPR2 ITPRID2 JAK1 JAM3 JCAD JUP KANK2 KARS1 KHDRBS1 KHSRP KIAA0319L KIF13B KIF1B KIF23 KIF27 KIF5B KIRREL1 KLC1 KNG1 KPLCE KPNA4 KPNB1 KPRP KRT1 KRT10 KRT14 KRT16 KRT17 KRT18 KRT2 KRT23 KRT3 KRT31 KRT34 KRT4 KRT5 KRT6A KRT6B KRT75 KRT78 KRT8 KRT86 KRT9 KTN1 KYAT3 KYNU L1CAM LACTB LAMA2 LAMA4 LAMA5 LAMB1 LAMB2 LAMC1 LAMP1 LAMP2 LAP3 LARP1 LARP7 LARS1 LARS2 LASP1 LBR LCP1 LDHA LDHB LDLR LETM1 LGALS1 LGALS3 LGALS3BP LGALS7 LIFR LIMA1 LIN7C LLGL1 LMAN1 LMAN2 LMNA LMNB1 LMNB2 LMO7 LNPEP LONP1 LOX LOXL1 LOXL2 LPCAT1 LPCAT2 LPCAT4 LPP LRP1 LRP8 LRPAP1 LRPPRC LRRC47 LRRC59 LSS LTA4H LTBP1 LUM LUZP1 LYAR LYPLA1 M6PR MACF1 MACROH2A1 MAGT1 MAN1A1 MAN2A1 MAN2B1 MAN2B2 MANBA MANF MAP1A MAP1B MAP1LC3B MAP2K1 MAP4 MAP4K4 MAP4K5 MAPK1 MAPRE1 MARCKS MARS1 MAT2A MAT2B MATR3 MBNL1 MBOAT7 MCAM MCCC1 MCCC2 MCM3 MCU MDH1 MDH2 ME1 ME2 MELTF MESD METRNL MFGE8 MGAT2 MGAT5 MGST1 MGST3 MIA3 MINPP1 MME MMP14 MMP2 MMUT MOB1B MOGS MOSPD2 MOV10 MOXD1 MPDU1 MPRIP MPST MPZL1 MRC2 MRE11 MRPL24 MRPL37 MRPL4 MRPL44 MRPS15 MRPS2 MRPS35 MRPS7 MRTO4 MSH2 MSN MT-CO2 MTA2 MTAP MTCH1 MTCH2 MTDH MTHFD1 MTHFD1L MTX1 MVP MX1 MXRA5 MXRA8 MYADM MYBBP1A MYDGF MYG1 MYH10 MYH6 MYH8 MYH9 MYL1 MYL12A MYL6 MYLK MYO18A MYO1B MYO1C MYO1E MYO5A MYO6 MYO9B MYOF NAA15 NAALADL2 NAGK NAMPT NANS NAP1L1 NAP1L4 NAPA NARS1 NASP NAT10 NAT14 NBAS NCAM2 NCEH1 NCKAP1 NCLN NCSTN NDRG1 NDUFA10 NDUFA12 NDUFA13 NDUFA8 NDUFA9 NDUFAB1 NDUFB10 NDUFB3 NDUFB9 NDUFS1 NDUFS2 NDUFS3 NDUFS7 NDUFV1 NDUFV2 NECTIN2 NECTIN3 NEK7 NEK9 NENF NEO1 NES NEXN NFIB NHERF2 NIBAN1 NIBAN2 NID1 NID2 NIPSNAP3A NLN NME2 NMT1 NNMT NNT NOMO1 NONO NOP56 NOP58 NOTCH2 NPC2 NPEPL1 NPEPPS NPM1 NPTN NPTX1 NQO1 NRAS NRBP1 NRP1 NRP2 NSDHL NSF NT5DC1 NT5DC2 NT5E NTM NUCB1 NUCB2 NUCLEOLIN NUDC NUDT21 NUDT5 NUMA1 NUMB NUP107 NUP133 NUP153 NUP155 NUP188 NUP205 NUP54 NUP88 NUP93 NUP98 OAT OCIAD1 OGDH OLA1 OPA1 ORM1 ORM2 OS9 OSBPL3 OSBPL8 OSMR OTUB1 OXA1L OXCT1 OXSR1 P3H1 P3H3 P3H4 P4HA1 P4HA2 P4HB PA2G4 PABPC1 PABPC4 PACSIN2 PAFAH1B1 PAICS PAK2 PALLD PALM2AKAP2 PAM PAMR1 PANX1 PAPPA PAPSS1 PAPSS2 PARD3 PARD3B PARK7 PARP1 PARP4 PBDC1 PBXIP1 PC PCBP1 PCBP2 PCCA PCCB PCDHGB6 PCMT1 PCNA PCNP PCOLCE PCYOX1 PDAP1 PDCD11 PDCD4 PDCD6 PDCD6IP PDE5A PDGFRA PDGFRB PDHA1 PDHB PDIA3 PDIA4 PDIA5 PDIA6 PDLIM1 PDLIM5 PDLIM7 PDS5A PEAK1 PEBP1 PECAM1 PELP1 PEPD PFAS PFKL PFKP PFN1 PGAM1 PGAM5 PGD PGK1 PGM1 PGM2 PGM3 PGRMC2 PHB1 PHB2 PHGDH PHLDB2 PI4K2A PI4KA PICALM PIEZO1 PIP PIP4K2B PITPNA PITPNB PITRM1 PKM PKP1 PLAT PLAU PLCH1 PLD3 PLEC PLIN2 PLIN3 PLOD1 PLOD2 PLOD3 PLS3 PLXNA1 PLXNB2 PML PMPCA PMPCB PNP PNPLA6 PODN POF1B POFUT2 POGLUT3 POLR1C POLR2B PON1 POP1 POR POSTN PPA1 PPA2 PPFIBP1 PPIA PPIB PPIC PPM1G PPME1 PPP1CA PPP1CB PPP1CC PPP1R12A PPP1R7 PPP2CA PPP2R1A PPP3CA PRCP PRDX1 PRDX2 PRDX3 PRDX4 PRDX5 PRDX6 PREP PRH1 PRKAA1 PRKAR2A PRKCA PRKCSH PRKDC PRKRA PRMT1 PRMT5 PRNP PROCR PRPF19 PRPF40A PRPF6 PRPF8 PRPS1 PRPSAP2 PRR14L PRXL2A PSAP PSAT1 PSIP1 PSMA1 PSMA2 PSMA3 PSMA4 PSMA5 PSMA6 PSMA7 PSMB1 PSMB10 PSMB2 PSMB3 PSMB4 PSMB5 PSMB6 PSMB8 PSMC1 PSMC2 PSMC3 PSMC4 PSMC5 PSMC6 PSMD1 PSMD11 PSMD12 PSMD13 PSMD14 PSMD2 PSMD3 PSMD4 PSMD5 PSMD6 PSMD7 PSMD8 PSME1 PSME2 PSME3 PTBP1 PTCD3 PTGES2 PTGFRN PTGR1 PTGS2 PTK7 PTPN1 PTPN11 PTPN13 PTPN14 PTPN23 PTPRF PTPRG PTPRK PTX3 PUM1 PUM3 PVR PXDN PXN PYCR1 PYGB PYGL QARS1 QKI QPRT QSOX1 RAB10 RAB11B RAB13 RAB14 RAB18 RAB1A RAB1B RAB21 RAB23 RAB27B RAB2A RAB32 RAB34 RAB35 RAB3GAP2 RAB5C RAB6A RAB7A RAC1 RACK1 RAD50 RAI14 RALB RALY RAN RANBP2 RANBP3 RANGAP1 RAP1B RAP1GDS1 RARS1 RARS2 RBBP7 RBM12 RBM14 RBM15 RBM17 RBM22 RBM25 RBM39 RBMX RCC1 RCN1 RCN2 RCN3 RDH11 RDX RECK RECQL REEP5 RELA RETREG3 REXO2 RFC2 RFTN1 RHOA RMDN1 RMDN3 RNASET2 RNF213 RNH1 RNPEP RNPS1 RO60 ROCK2 ROR2 RP2 RPA1 RPF2 RPL10 RPL10A RPL11 RPL12 RPL13 RPL13A RPL14 RPL15 RPL17 RPL18 RPL18A RPL19 RPL21 RPL22 RPL23 RPL23A RPL24 RPL26 RPL27 RPL27A RPL28 RPL3 RPL30 RPL31 RPL32 RPL35 RPL35A RPL36 RPL38 RPL4 RPL5 RPL6 RPL7 RPL7A RPL8 RPL9 RPLP0 RPLP2 RPN1 RPN2 RPS10 RPS11 RPS12 RPS13 RPS14 RPS15 RPS15A RPS16 RPS17 RPS18 RPS19 RPS2 RPS20 RPS21 RPS23 RPS24 RPS25 RPS26 RPS27 RPS3 RPS3A RPS4X RPS5 RPS6 RPS6KA3 RPS7 RPS8 RPS9 RPSA RRAGA RRAS RRBP1 RRM2B RRP12 RSL1D1 RSU1 RTCB RTN3 RTN4 RTRAF RUSF1 RUVBL1 RUVBL2 S100A10 S100A11 S100A13 S100A16 S100A6 S100A7 S100A8 S100A9 SACM1L SAE1 SAFB SAFB2 SAMHD1 SAMM50 SAP130 SAR1A SARNP SARS1 SART1 SBDS SBF1 SCAMP3 SCARB2 SCCPDH SCFD1 SCFD2 SCP2 SCPEP1 SCRIB SCRN1 SCYL1 SDC4 SDCBP SDF4 SDHA SDHB SEC11A SEC16A SEC22B SEC23A SEC23IP SEC24C SEC24D SEC31A SEC61A1 SEC61B SEC62 SEC63 SEL1L SEMA3C SEMA4B SEPTIN11 SEPTIN2 SEPTIN7 SEPTIN9 SERBP1 SERPINA1 SERPINA12 SERPINA3 SERPINB1 SERPINB12 SERPINB6 SERPINC1 SERPIND1 SERPINE1 SERPINE2 SERPINF1 SERPING1 SERPINH1 SET SF1 SF3A1 SF3A3 SF3B1 SF3B2 SF3B3 SFN SFPQ SFXN1 SFXN3 SGSH SH3GLB1 SHMT2 SHROOM3 SIGLEC1 SIL1 SIPA1L1 SIRPA SLC12A4 SLC12A7 SLC14A1 SLC16A1 SLC16A2 SLC16A3 SLC17A5 SLC1A5 SLC25A1 SLC25A11 SLC25A12 SLC25A13 SLC25A20 SLC25A24 SLC25A3 SLC25A4 SLC25A5 SLC25A6 SLC2A1 SLC2A3 SLC30A1 SLC30A7 SLC35B2 SLC39A10 SLC3A2 SLC44A1 SLC44A2 SLC4A4 SLC4A7 SLC75A1 SLC7A11 SLC7A2 SLC7A5 SLC9A1 SLIRP SMAD3 SMARCA1 SMARCA5 SMARCC2 SMC1A SMC3 SMCHD1 SMPD4 SNAP23 SND1 SNRNP200 SNRNP40 SNRNP70 SNRPD1 SNRPD2 SNRPD3 SNRPN SNTB2 SNX1 SNX3 SNX33 SNX6 SOD2 SON SORD SP100 SPARC SPCS1 SPCS2 SPCS3 SPECC1L SPON2 SPRY4 SPTAN1 SPTBN1 SPTLC1 SQLE SQOR SRGAP2 SRM SRP54 SRP68 SRP72 SRPRA SRPX2 SRRM1 SRRM2 SRRT SRSF1 SRSF11 SRSF3 SRSF6 SRSF7 SRSF9 SSB SSBP1 SSR1 SSR4 SSRP1 ST13 STAT1 STEAP3 STING1 STIP1 STK24 STMN1 STOM STOML2 STRAP STT3A STX4 STX5 STXBP1 STXBP3 SUB1 SUCLG1 SUCLG2 SUGT1 SUMF2 SUN1 SUN2 SUPT16H SUPT6H SURF4 SUSD2 SVIL SYNCRIP SYNE1 SYNGR2 SYPL1 TAGLN TAGLN2 TALDO1 TAP2 TAPBP TARDBP TARS1 TBL2 TBL3 TCEA1 TCERG1 TCIRG1 TCOF1 TCP1 TECR TEK TEX264 TF TFAM TFPI TFPI2 TFRC TGFB1 TGFB1I1 TGFBI TGFBR1 TGFBR2 TGFBR3 TGM1 TGM2 TGM3 THBS1 THRAP3 THSD4 THY1 TIMM21 TIMM50 TIMP1 TIMP3 TIPRL TJP1 TKT TLN1 TM9SF1 TM9SF2 TM9SF3 TM9SF4 TMCO1 TMED1 TMED10 TMED2 TMED5 TMED7 TMED9 TMEM106B TMEM126A TMEM132A TMEM14C TMEM214 TMEM33 TMEM43 TMEM65 TMOD3 TMPO TMSB4X TMX1 TMX3 TNC TNFRSF10B TNFRSF11B TNPO1 TNS1 TNS3 TNXB TOMM34 TOMM40 TOMM70 TOP1 TOP2B TOR1AIP1 TOR1AIP2 TP53BP1 TPBG TPCN1 TPI1 TPM1 TPM2 TPM3 TPM4 TPP1 TPP2 TPR TPST1 TPT1 TRAM1 TRAP1 TRIM21 TRIM25 TRIM28 TRIOBP TRIP6 TRPA1 TSG101 TSHZ2 TSLIG3A TSLIG3B TSPO TTLL12 TTR TTYH3 TUBA1A TUBA1B TUBA4A TUBB TUBB2B TUBB3 TUBB4A TUBB4B TUBB6 TUBG2 TUFM TWF1 TWF2 TXN TXNDC12 TXNDC17 TXNDC5 TXNIP TXNL1 TXNRD1 U2AF1 U2AF2 UACA UAP1 UBA1 UBA2 UBA6 UBC UBE2I UBE2L3 UBE2V1 UBE3C UBLCP1 UBR4 UCHL1 UCHL3 UCHL5 UFL1 UGDH UGGT1 UGP2 ULBP2 UPF1 UQCRC1 UQCRC2 UQCRFS1 UQCRQ USO1 USP14 USP5 USP7 USP9X UTP11 UTP20 UTP3 UTRN VAC14 VAPA VAPB VARS1 VASN VASP VAT1 VAT1L VCAM1 VCAN VCL VCP VDAC1 VDAC2 VDAC3 VIM VIRMA VKORC1L1 VPS26B VPS29 VPS35 VTA1 VTN VWA5A WARS1 WDR1 WDR12 WLS XPNPEP1 XPO1 XPO7 XRCC5 XRCC6 XRN1 YAP1 YARS1 YBX1 YLPM1 YWHAB YWHAE YWHAG YWHAH YWHAQ YWHAZ ZC3H18 ZG16B ZMPSTE24 ZNF638 ZW10 ZYX
Column: Table2.XLSX-Table_S9-Unnamed_2
Caption: Click here for additional data file

Genes (262): A2M ABHD12 ACOT13 ACTR3 ADAM17 ADAR ADGRE5 AHNAK2 AK3 ALDH1L2 ALDOC ALOX12B ALPP ANO10 ANXA7 AP1G1 AP3B1 APEH ARHGDIA ARL1 ARL3 ARPC3 ASAH1 ATP11C ATP1B1 ATP5PB ATP5PD ATXN2L BCAS3 BLMH BMP1 BTN3A3 C3 C4A CALM3 CAPZA1 CARM1 CARS1 CASK CAST CBX3 CD200 CD9 CD99 CDC37 CDH2 CHCHD3 CISD2 CLIC4 CLMP CNN2 CNPY2 CNPY4 COL5A2 CRKL CSRP1 CTNNB1 CTPS1 CUL1 CYB5R1 CYCS DAG1 DCBLD2 DLAT DNAJA1 DNAJB11 DNAJC10 DNAJC3 DNAJC5 DNM2 DPP7 EHD3 EIF3L EIF4H ELFN2 ENAH EPHB2 EPHB4 EPHX1 ERBB2 EWSR1 EXOC7 FAH FAM114A1 FAM234A FDPS FERMT2 FGA FGB FGG FH FILIP1L FKBP11 FKBP4 FOLR1 FTH1 FZD7 GAA GALNT1 GAS6 GGT1 GNA11 GNB1 GNB2 GNL3 GNS GOSR2 GOT1 GPC1 GRPEL1 GSDMA H6PD HADH HBB HEG1 HEXA HLA-A HNRNPLL HP HPRT1 IDH3A IGF1R IGFBP7 IL1RAP IPO5 ITPR2 KANK2 KIAA0319L KPLCE KPNA4 KPRP KRT23 LACTB LAMA5 LCP1 LGALS3 LOXL1 LRP8 LTBP1 MAN2B1 MANF MARS1 MBOAT7 MCCC1 MCCC2 MMP2 MPZL1 MXRA8 MYG1 MYL1 NASP NCEH1 NCKAP1 NCLN NCSTN NDRG1 NECTIN3 NEXN NOTCH2 NRAS NRP1 OSMR P3H4 PAM PANX1 PAPPA PAPSS2 PARK7 PC PCDHGB6 PDLIM7 PEBP1 PFKL PPP1R12A PRCP PRDX5 PRPF40A PSAP PSMA2 PSMA4 PSMA5 PSMB2 PSMB3 PSMB6 PSMB8 PSMC6 PSMD11 PTGFRN PTPRG PTPRK PXN PYGB PYGL QARS1 QPRT RAB13 RAB14 RAB2A RBM25 RECK RNPEP ROCK2 RPL12 RPLP2 RRM2B RTN3 S100A8 SAE1 SAFB2 SARS1 SART1 SCAMP3 SCFD1 SCP2 SDHB SEC11A SEC63 SERPINB1 SERPINB12 SERPINB6 SLC12A4 SLC14A1 SLC25A13 SLC25A20 SLC30A1 SLC44A1 SLC4A7 SLC75A1 SMARCC2 SNAP23 SNRPD1 SNX1 SPARC SRRM2 SRRT STEAP3 STOML2 STXBP3 TEK TGFBR1 TGFBR3 TGM3 TM9SF2 TM9SF4 TMED5 TMED7 TMEM132A TMEM65 TMX3 TOMM40 TRAP1 TXN TXNDC12 U2AF2 ULBP2 VCAN VIRMA WARS1 WLS YBX1 YWHAB YWHAQ
Column: Table2.XLSX-Table_S10-Unnamed_5
Caption: Click here for additional data file

Genes (219): A2M ACBD3 ACTR3 ADA ADAM17 ADGRE5 ADPRS AK1 AK3 ALDOC ALOX12B ALPP ANXA7 AP2A2 AP2S1 AP3B1 APEH APP ASAH1 ATP1B1 ATP5PB ATP5PD BLMH BPIFA1 BPNT1 C3 C4A CAPZA1 CARS1 CASK CAST CBX3 CD55 CD9 CDC37 CDH2 CHD4 CHMP1A CLIC4 CLINT1 CNDP2 CNPY2 CNPY4 CRYAB CSRP1 CTNNB1 CTPS1 CYCS DAG1 DCBLD2 DLAT DNAJA1 DNAJA2 DNAJB11 DNAJC10 DNAJC3 DNM2 DPM1 DPP7 ECHS1 ECI1 EHD3 EIF3J EIF4A2 ELFN2 EPHB2 EPHX1 ERBB2 ETF1 EXOC7 FAH FAM114A1 FAM234A FCGRT FERMT2 FGA FGB FGG FH FILIP1L FOLR1 GAA GBE1 GDI1 GGCT GGT1 GNA11 GNA13 GNB1 GNB2 GNS GOT1 GPC1 H6PD HARS1 HEXA HMGA2 HMGCL HMOX2 HP HPRT1 HPX IDH3A IGF1R IGFBP7 IL1RAP IPO5 JAK1 KANK2 KIAA0319L KPRP KRT34 KRT75 LAMA5 LAMP2 LCP1 LGALS3 LRP8 LTA4H LTBP1 MAN2B1 MCAM MCCC1 MCCC2 MDH1 MPZL1 MTAP MYL1 NBAS NCSTN NDRG1 NEXN NRP1 NUDC NUDT5 P3H4 PARK7 PDLIM7 PEBP1 PFKL PGM2 PIP POSTN PPP1R12A PRCP PRXL2A PSAP PSAT1 PSMA4 PSMB2 PSMB3 PSMB6 PSMB8 PSMC6 PTGFRN PTPN1 PTPRK PYGL QPRT RAB13 RAB14 RAB2A RALB RNH1 RP2 RPL12 RPLP2 RPS17 RRM2B RTN3 S100A8 SARS1 SCAMP3 SCFD1 SCP2 SDC4 SDCBP SDHB SEC24D SERPINB1 SERPINB12 SERPINB6 SFN SIRPA SLC12A4 SLC30A1 SLC39A10 SLC75A1 SLC7A5 SNAP23 SNX1 SPARC SRRM2 SSBP1 STEAP3 STMN1 STOML2 STX4 SUGT1 SYPL1 TCEA1 TCIRG1 TGFBR3 TGM3 TM9SF2 TM9SF3 TMED5 TMOD3 TMX3 TOMM40 TPM3 TPT1 TXN ULBP2 VAT1L VCAN WARS1 YBX1 YWHAQ
Column: Table2.XLSX-Table_S10-Unnamed_8
Caption: Click here for additional data file

Genes (184): AARS1 ABHD12 ACOT13 ACTR2 ADAR AGK AHNAK2 AKR1C1 ALDH1L2 ANO10 AP1G1 APOE ARHGDIA ARL1 ARL3 ARPC3 ATIC ATP11C ATP5MF ATXN2L BCAS3 BCLAF1 BMP1 BTN3A3 CALM3 CARM1 CCDC80 CD200 CD99 CHCHD3 CISD2 CLMP CNN1 CNN2 COL5A2 CRKL CUL1 CYB5R1 DNAJC5 ECI2 EFTUD2 EIF3A EIF3L EIF4H EMILIN1 ENAH EPHB4 EWSR1 FARSA FBL FDPS FKBP11 FKBP4 FTH1 FZD7 G3BP1 GALNT1 GAS6 GLB1 GNL3 GOSR2 GRPEL1 GSDMA HADH HBB HEG1 HK2 HLA-A HM13 HMGA1 HNRNPA0 HNRNPF HNRNPLL ITPR2 KPLCE KPNA4 KRT23 LACTB LOXL1 MANF MARS1 MBOAT7 MINPP1 MMP2 MT-CO2 MXRA8 MYBBP1A MYDGF MYG1 MYO1B NAP1L1 NASP NCEH1 NCKAP1 NCLN NECTIN3 NOP56 NOTCH2 NRAS NUP205 OPA1 OSMR PAM PANX1 PAPPA PAPSS2 PBXIP1 PC PCDHGB6 POGLUT3 PPP1CA PRDX5 PRPF40A PRPF6 PSMA2 PSMA5 PSMD11 PSMD3 PTPRG PTX3 PXN PYGB QARS1 RBM25 RECK RNPEP ROCK2 RPL11 RPL15 RPL21 RPL23 RPL27A RPL38 RPS14 RPS18 RPS23 S100A10 S100A6 SAE1 SAFB2 SART1 SEC11A SEC22B SEC63 SERPINA3 SLC14A1 SLC25A13 SLC25A20 SLC30A7 SLC44A1 SLC4A7 SLC7A11 SMARCC2 SNRPD1 SRM SRRT SRSF6 SRSF7 STXBP3 SUCLG2 SURF4 TECR TEK TGFBR1 THSD4 TM9SF4 TMED7 TMEM132A TMEM33 TMEM65 TNFRSF10B TOR1AIP1 TRAP1 TUBA1A TXNDC12 U2AF2 UBA2 UQCRFS1 USP14 VAPA VIRMA VTN WLS YWHAB
Column: Table2.XLSX-Table_S10-Unnamed_11
Caption: Click here for additional data file

Genes (975): AAGAB AAK1 AATF ABCC1 ABCC4 ABCF1 ABLIM3 ABRAXAS2 ACACA ACIN1 ACLY ADAMTS19 ADD1 ADNP ADSL AGFG1 AGTPBP1 AHCYL1 AHNAK AHNAK2 AKAP12 AKAP13 AKAP8 AKAP8L AKT1 AKT1S1 ALKBH5 AMOTL2 ANKIB1 ANKRD13D ANKRD54 ANKS1A ANP32B ANTXR1 AP2M1 AP3B1 AP3D1 API5 APPL1 ARAP1 ARFGEF2 ARGLU1 ARHGAP10 ARHGAP12 ARHGAP35 ARHGAP5 ARHGDIA ARHGEF17 ARHGEF2 ARHGEF40 ARID3A ARID4B ARK2N ARL6IP4 ARMCX3 ASAP1 ASAP2 ASMTL ATAD1 ATG4B ATG9A ATN1 ATP13A4 ATP2B1 ATRX ATXN2 ATXN2L BABAM1 BACH1 BAD BAG2 BAG3 BAIAP2L1 BAZ1B BAZ2A BCAR3 BCCIP BCL7C BCL9L BCLAF1 BICD2 BIN1 BLOC1S3 BOD1L1 BOP1 BRAF BRD1 BRD2 BRD3 BRD4 BUD13 BYSL BZW1 BZW2 C1orf21 C1orf35 C2CD2 C2CD5 C7orf25 C9orf78 CAAP1 CALD1 CAMSAP1 CAMSAP2 CANX CAP1 CARHSP1 CASP7 CAST CAV1 CAV2 CAVIN1 CBFB CBX3 CBX5 CCAR2 CCDC12 CCDC25 CCDC8 CCDC86 CCNH CCNK CCNY CD101 CD2BP2 CD44 CDC26 CDC42EP1 CDC42EP4 CDCA2 CDK1 CDK11B CDK12 CDKN1A CEBPZ CENPA CEP170 CEP170B CERS2 CERS5 CERT1 CFDP1 CFL1 CFL2 CHAMP1 CHD1 CHD2 CHD4 CHERP CHLSN CHMP2B CHMP3 CHRAC1 CIC CIRSR CKAP4 CLASP1 CLIP1 CLN3 CLNS1A CLUH CMTM3 CNN3 CNOT12 COIL COPB2 COTL1 CPD CPSF2 CRTC1 CSRP1 CSTF3 CTIF CTNNA1 CTNND1 CTPS1 CTPS2 CTR9 CTTN CTU2 CYBC1 DBN1 DBNL DCAF6 DCAF8 DCP1A DCP1B DCP2 DCPS DDX21 DDX24 DDX41 DDX42 DDX46 DDX51 DDX54 DEK DENND2B DHX16 DHX57 DIDO1 DIS3L2 DKC1 DLG3 DLGAP4 DNAJC1 DNAJC17 DNAJC21 DNTTIP2 DOCK7 DPF2 DPM1 DPY19L1 DPYSL3 DSTN DTD1 DUOXA1 DYNC1I2 DYNC1LI1 DYNC1LI2 DYRK1B EAPP EBAG9 EDC3 EDC4 EEF1D EEF2K EFHD2 EFTUD2 EGFR EHBP1 EHD2 EIF1AD EIF2A EIF2B5 EIF2S2 EIF3B EIF3C EIF3D EIF3G EIF3J EIF4B EIF4G1 EIF4G2 EIF4G3 EIF5 EIF5B EML4 ENAH ENSA ENTR1 EPN2 EPRS1 EPS8 ERC1 ERCC5 ESF1 ESYT2 EVI5 EXOC1 FAM133B FAM149A FAM174C FAM219A FARP1 FBN1 FBXW9 FCHO2 FERMT2 FILIP1L FIP1L1 FKBP15 FKBP4 FLII FLNA FLNB FLNC FMN2 FMNL2 FN1 FNBP1 FNBP4 FOXK1 FRMD4A FRMD6 FRMPD4 FTH1 FTSJ3 FXR2 G3BP1 GAK GATAD2A GATAD2B GBF1 GCFC2 GFPT1 GIGYF2 GIT1 GIT2 GJA1 GLCCI1 GLCE GLUL GNAS GOLM2 GPALPP1 GPATCH2L GPATCH8 GPN1 GPRC5A GPS1 GREM1 GREM2 GRK5 GSE1 GSK3B GSS GTF2F1 GTF2F2 GTF2I GTPBP1 GTPBP4 GYS1 H1-5 H2AX HABP4 HCFC1 HDAC1 HDAC2 HDAC4 HDGF HDGFL2 HDLBP HERC1 HEXIM1 HEXIM2 HIF1A HIRA HIRIP3 HLA-A HLA-B HLA-C HLTF HMGA1 HMGA2 HNRNPA1 HNRNPA2B1 HNRNPA3 HNRNPC HNRNPD HNRNPH1 HNRNPK HNRNPLL HNRNPU HNRNPUL2 HOMER3 HP1BP3 HSP90AA1 HSP90AB1 HSPA1B HSPB1 HSPB6 HTATSF1 HUWE1 IFI16 IFT38 IFT46 IGF2BP1 IGF2BP2 IGF2R IGFBP5 IGSF21 INO80B IQCE IRF2BP1 IRF2BP2 IRF2BPL IRS1 ITGA2 ITGA5 ITPRID2 IWS1 JCAD JUND KANK2 KDM1A KDM2A KHDRBS1 KHSRP KIAA0319L KIAA1143 KIF1B KIF1C KIF24 KLC1 KLC2 KLC4 KLHDC4 KPNA3 KPNA4 KRI1 KRT18 KRT19 KRT8 KSR1 KTN1 LARP1 LARP4 LARP4B LARP6 LARP7 LASP1 LBR LEMD2 LEMD3 LEO1 LIMA1 LIMCH1 LMBRD1 LMBRD2 LMNA LMNB1 LMO7 LRRC47 LSM14A LUZP1 M6PR MACF1 MADD MAGED2 MAK16 MAP1A MAP1B MAP1S MAP2K2 MAP3K19 MAP3K2 MAP4 MAP4K4 MAP7D1 MAPK1 MAPK14 MAPK3 MARCKS MARK2 MATR3 MAVS MAX MBD2 MCM2 MCM3 MCRS1 MDC1 MDM2 MECP2 MED1 MED13L MEPCE MFAP1 MFF MICALL1 MIEF1 MIER1 MINK1 MLF2 MLLT1 MORC2 MPHOSPH8 MRE11 MRTFA MRTO4 MTSS2 MUC16 MVB12A MVP MYBBP1A MYCBP2 MYEF2 MYH10 MYH9 MYL12A MYLK MYO18A MYO1C MYO9B MYOF MYPN NAA10 NAB2 NAP1L4 NAV1 NBAS NCAPD2 NCAPG NCOA5 NDRG1 NECTIN3 NELFE NEO1 NES NEXN NFIC NFXL1 NGLY1 NIBAN2 NIPBL NMD3 NMT1 NMT2 NOC2L NOL8 NOLC1 NOM1 NOP2 NOP56 NOS1AP NOTCH2 NPM1 NRBP1 NRDC NSMCE3 NSRP1 NSUN2 NUCB1 NUCKS1 NUCLEOLIN NUFIP2 NUMA1 NUMBL NUP98 NWD2 OGA OGFR OSBP OSBPL3 OSBPL8 OSTF1 OSTM1 OTUB1 OTUD4 OTUD5 OTUD7B OXSR1 P3H3 PA2G4 PABIR1 PABIR2 PABPN1 PACSIN3 PAK2 PAK4 PALLD PALM2AKAP2 PARD3B PARG PARN PARVA PAXBP1 PBRM1 PBXIP1 PCBP1 PCDH18 PCDHGC5 PCM1 PCNP PCYT1A PDAP1 PDCD4 PDCD5 PDCL PDCL3 PDE5A PDHA2 PDLIM4 PDLIM5 PDPK1 PDS5A PDS5B PDXDC1 PEA15 PELO PGAM1 PGM1 PGM3 PGRMC1 PHACTR4 PHAX PHF20L1 PHIP PHLDB1 PHLDB2 PHRF1 PHTF2 PI4K2A PI4KB PIAS1 PIEZO1 PIEZO2 PIM1 PKD2 PKN2 PLCD3 PLEC PLEKHF2 PLEKHG2 PML PNN POLD3 POLR1G POLR3E POP5 PPAN PPFIA1 PPFIBP1 PPHLN1 PPIG PPP1R11 PPP1R12A PPP1R14A PPP1R18 PPP1R2 PPP1R7 PPP1R9B PPP4R1 PPP6R1 PPP6R3 PRAG1 PRCC PRICKLE2 PRKAA1 PRKAB1 PRKAR1A PRKAR2A PRKAR2B PRKD3 PRKDC PRMT3 PRMT7 PRP4K PRPF31 PRPF38A PRPF38B PRPF40A PRR12 PRRC2A PRRC2B PRRC2C PSEN1 PSIP1 PSMA3 PSMD2 PTDSS2 PTGES3 PTK2 PTMA PTPN12 PTPN13 PTPN14 PURB PUS1 PWP1 PWP2 PYGO2 QSER1 QSOX2 RAB11FIP5 RAB12 RABEP1 RABL6 RAD23B RAF1 RALBP1 RALGAPA1 RALY RANBP2 RANBP3 RAVER1 RBBP6 RBM10 RBM14 RBM15 RBM15B RBM17 RBM25 RBM34 RBM39 RBM5 RBM8A RBMXL1 RCOR1 REEP4 RELCH RER1 RERE RETREG2 RETREG3 RFC1 RFFL RIC8A RIOK1 RIOK3 RMDN3 RNF113A RNF139 RNF20 RNH1 RPL22L1 RPLP1 RPRD2 RPS6 RPTOR RRAD RRAGC RRBP1 RRP12 RRP8 RRP9 RSF1 RSL1D1 RSRC2 RTF1 RTKN RTN4 SAC3D1 SAFB SAMD4A SAP30BP SART3 SASH1 SBSPON SCAF1 SCAF4 SCARF2 SCRIB SDE2 SEC16A SEC22B SEC31A SEC62 SEPTIN2 SEPTIN7 SEPTIN9 SERINC1 SETX SF1 SF3A1 SF3A3 SF3B1 SGPP1 SGTA SH3BP4 SH3BP5L SHFL SIDT2 SIK3 SIN3A SIPA1L1 SIRT2 SKIC2 SLAIN2 SLC12A4 SLC12A5 SLC14A1 SLC17A3 SLC39A3 SLC39A7 SLC4A1AP SLC4A4 SLC7A11 SLC9A1 SLTM SMARCA2 SMARCA4 SMARCAD1 SMARCC1 SMARCC2 SMC3 SMG9 SMN1 SNIP1 SNRNP200 SNRNP70 SNTB2 SNW1 SNX17 SNX29 SORBS3 SORT1 SP100 SPAG9 SPECC1L SPG21 SPINDOC SPIRE1 SPTBN1 SQSTM1 SRFBP1 SRPK1 SRPRA SRRM1 SRRM2 SRRM4 SRSF1 SRSF10 SRSF11 SRSF3 SRSF4 SRSF6 SRSF9 SSB SSR1 SSRP1 ST13 STARD10 STK10 STK26 STK39 STK4 STRAP STRIP1 STRN STRN3 STT3B STX4 SUDS3 SUMO1 SUPT6H SUZ12 SV2A SVIL SYDE1 SYNE1 SYNM SYNPO SYNRG TAGLN2 TANC1 TANC2 TASOR TBC1D10B TBC1D15 TBC1D2 TBC1D4 TBC1D5 TBC1D9B TCEAL3 TCOF1 TEAD1 TERF1 TERF2IP TFPI2 TFPT TGS1 THOC5 THRAP3 THUMPD1 TJAP1 TJP1 TJP2 TLE3 TMBIM1 TMEM230 TMEM237 TMEM51 TMEM87A TMF1 TMPO TMX1 TNIK TNS1 TNS3 TOE1 TOM1L1 TOMM70 TOP2A TOP2B TOR1AIP1 TP53BP1 TPD52L2 TPI1 TPR TRA2A TRA2B TRAFD1 TRIM16 TRIM25 TRIM28 TRIM3 TRIM33 TRIM56 TRIOBP TRIP10 TRIP12 TRPA1 TTN TTYH3 TUT4 TVP23B TWF1 TXLNA U2AF2 UBAP2L UBE2J1 UBE2O UBE2U UBE2Z UBL7 UBN2 UBR4 UBXN7 UFL1 UNC93B1 UPF1 USO1 USP10 USP15 USP16 USP20 USP24 USP39 USP47 USP7 UTP14A UTP18 UTP20 UTP3 VAMP4 VCL VCPIP1 VIM VPS4A VPS4B VPS50 VPS51 WAC WAPL WASHC2A WASHC2C WASL WDR33 WDR44 WDR55 WDR75 WNK1 WRAP53 WTAP XPC XPR1 XRN2 YAP1 YBX1 YBX3 YTHDC1 YWHAQ YWHAZ ZBTB1 ZBTB7A ZC3H13 ZC3H18 ZC3HAV1 ZC3HC1 ZCRB1 ZDHHC20 ZDHHC5 ZFR ZFY ZFYVE19 ZMYM4 ZNF148 ZNF316 ZNF396 ZNF609 ZNF830 ZRANB2 ZYX
Column: Table2.XLSX-Table_S12-Unnamed_2
Caption: Click here for additional data file

Paper: PMC9813391 (part 3 of 4)
